Paper: PMC9468252
Gene lists read by software from the paper's tables and supplementary files (Rummagene). Names were converted to human gene symbols, whatever the organism studied; row order is not kept.

Column: 10669_2022_Article_9878.nxml--Criteria
Caption: comparison matrix and evaluation of criteria according to expert opinion is shown in Table **10**  The comparison matrix for criteriaC1C2C3C4C5C6C7C8C9
Genes (7): C2 C3 C4A C5 C6 C7 C9
